Paper: PMC4924658
Gene lists read by software from the paper's tables and supplementary files (Rummagene). Names were converted to human gene symbols, whatever the organism studied; row order is not kept.

Column: oncotarget-07-13520.nxml--Gene_name
Caption: overlap among each biological replication. Of the 4,781 proteins identified by LC-LTQ-Orbitrap-MS (Supplementary material **2**)  Summary of differently expressed proteins in r-Hu EPO-treated 786-O cellsDYNLT3MED24SOCS2CDKN1AMAN2B1LANCL1EIF3GGNAI3RPS11KIAA0101CLEC16ACCSMST1LAT2MEAF6GNG12SLC39A10WDR3
Genes (17): MEAF6 GNAI3 MAN2B1 PCLAF EIF3G WDR3 MED24 SOCS2 CLEC16A LANCL1 SLC39A10 UQCC4 RPS11 GNG12 CDKN1A DYNLT3 LAT2
